Paper: PMC9896758
Gene lists read by software from the paper's tables and supplementary files (Rummagene). Names were converted to human gene symbols, whatever the organism studied; row order is not kept.

Column: 40104_2022_820_MOESM3_ESM.xlsx-Sheet1-Antibody_name
Caption: separated by polyacrylamide gel electrophoresis. The proteins on the PVDF membrane were blocked for **3**  Additional file 3. Antibody information
Genes (11): ACTB PPARG FABP4 CASP3 SMAD5 BAD AKT1 BCL2L1 CDK1 IFI27 PCNA

Column: 40104_2022_820_MOESM10_ESM.xlsx-Sheet1-Gene
Caption: regulation of lipolysis in adipocytes, and the FoxO signaling pathway (Fig. 5A–B, Additional files **10**)  Additional file 10. Correlation between mRNA and BIANCR
Genes (582): GPT ZNF3 SLC1A7 POGLUT2 HIC1 FNDC1 PI15 B4GAT1 DDX55 ZCCHC24 CPOX MAPKAPK3 TMEM245 ZHX3 AOC3 TNFAIP3 GATD3 FABP4 GUF1 CEACAM1 TTC13 ARAP3 FRAT1 MTFP1 LRRC14 PODN POLR3H IP6K2 RNASET2 SNAP29 RAB31 PEX11G PLK3 UBE2Q2 YAP1 SLC1A3 ZNF500 DHCR24 WDR19 SLC9C2 ELMO3 GSTO1 AHCY KIAA0513 VNN2 SH3GL2 CLIC4 PCYOX1 ZNF503 OGFOD2 TLE1 DUOX2 XTBD1 S100B TRAPPC6A PEX12 CLK2 F2RL2 ID1 COL6A2 TES GZF1 HMGN2 PPIF PRICKLE2 ATG16L1 SLC33A2 SGF29 MAGED2 PCDH19 MGME1 HEATR5B ZXDC PGF TXLNG MRPL32 PPM1L SRSF9 TATDN2 SELENOP AOX1 GTF3C1 ZNF782 PTGS1 PDE7B ALDH1A1 PDGFRA BUB1 TXNRD3 LGALS1 RGS2 CATSPERD FRMD4A BBS10 FRAT2 CDH18 SLITRK6 SRR H1-1 SLC23A1 GTSE1 NAGS CDYL2 GPC4 EPOP COL7A1 LPIN1 DNMBP ZBTB48 SLC25A30 NR1D1 CEBPA H2BC18 MGAT4B HEY1 ABCB1 GPHN PPP1R12C ZC2HC1C SMC1A LCMT2 POLN CHTF18 TNRC18 RHOC SETD7 HMGB2 CNN2 RPL22L1 HMGB1 PRR15 NDRG1 CDKN1B DHX33 ANKLE2 FGF10 ZNF217 PDXP CENPT HEXIM1 FOCAD G0S2 IL27 DHX29 GALNT10 SOD2 PDK4 TFDP1 PALLD POLR2B MEX3B OIP5 OSBPL6 TM7SF3 PPP1R3B SZT2 FOXO1 CD83 SESN3 SKP1 TICRR VAMP1 SLC49A3 RASD1 SPINDOC SAC3D1 COPZ1 COL18A1 TMEM184C DGCR2 CFAP92 KIAA2013 HSPA1A MPPE1 SULT1A1 NQO2 PLPP3 SAP30 AREL1 LPCAT2 NIP7 ANGPTL4 PRKAR1A LRRC74B NFATC2IP GREB1 DIO2 SLC22A17 KRI1 NDC1 GPM6B CACNA1B NUCB2 C7 APCDD1 INTS2 ANXA11 ABHD5 RPS4Y1 RAB40B CHGA AVPI1 CYP17A1 RNF145 EFNA1 ARCN1 CITED2 ORMDL1 CCDC78 SESN1 VDR HTRA4 UBE2O H1-4 TNFRSF12A JAM3 BORCS6 TKFC DKK1 APOD ETFA B3GALT6 RHNO1 SBF2 NEURL4 VIM PAPPA2 TTC7A SLC49A4 PHKA2 ANGPT4 HADHB SCUBE2 POGLUT1 DENND4A NFIA SPRN ICOSLG ATG2A ZNF608 MYADM ITGAV GTF3C2 L2HGDH CARMIL3 ZNF483 TRMT44 ACOT7 SLPI CCNG2 INTS5 IL1R2 SAP25 SPON1 FGD6 ADAMTS4 HGH1 COLEC12 BCL9L STKLD1 FYN JARID2 SQOR PLIN2 ZNF554 MCAM ZKSCAN1 CXCL12 ZSWIM6 LAMA1 TMEM135 CPAP KCNJ10 HNRNPA0 BSG SLC5A6 SLC25A21 STARD7 ADAMTS15 BBS9 VWCE NAALADL1 MRPS30 HP LHX6 SLC43A2 SLCO4A1 TXNDC17 PRKG1 SLC7A8 ZNF576 PRDM1 SLC6A2 ADAMTS5 AQP3 SAXO6 RNF44 GHR CHST2 KCNJ8 H3C3 UFM1 GRAMD1A KLHL29 FOXRED1 RAB11FIP3 FGFRL1 HSD17B7 PPIL4 FAM117B ZNF32 LGALS3BP NRIP3 PAQR3 VAMP3 CAPZA1 SNN FAM234A KBTBD7 CTC1 NUDT5 KNL1 ACAD9 PARD6G PTPRM NEDD4 SPRY3 TIMP2 TMEM53 TPRG1 ZFAND4 GJC2 TRA2B ISCA1 IMP3 RNF122 CORO1A PKLR SSH2 SLC29A1 OAZ2 MT1E PAWR STC1 CLCN2 PRKDC LRRC32 CDC45 NUPR1 APEX1 FANCG HAS2 ADAMTS1 WDR97 SHISA3 MRPL49 APH1B ULK3 H2BC5 RPA3 SFRP2 NRCAM CROCC KIFC2 PTPN7 COA5 FGL1 DLG5 SCARA5 MAOB EFCAB11 KIT FAM110C PHRF1 CDKN2AIP TEDC2 MMD ZBTB1 STARD3NL DPY19L1 EFNB2 SLC4A11 CSAD GSTA1 SEMA6C EBF2 CENPM BPNT2 FBXO15 PER1 SLC38A2 CD320 GLE1 F8A1 SEH1L PPTC7 NUDT4 ARPC2 HDAC4 MYO1E RAD54L S1PR1 CYSTM1 SPOCK2 DONSON TC2N BMPER RAPGEF5 CDC7 THOP1 MYCBP2 ATP8B2 SGSM3 PTPRF INTS13 SOCS2 XPC PFKFB4 ANGPTL1 H1-5 SIX1 MGST1 GFPT2 CADPS PRTG ARL15 COL5A3 PLD1 REX1BD SAMTOR IGFBP4 HOXB6 SMARCD2 ANXA1 SNAPC1 RPS6KA1 GPR156 NPAS2 IFT122 TMEM178B ABCA9 LRP6 CDO1 RTN3 GPX7 ALDH6A1 CAPN11 ANOS1 SIK2 RTTN CHEK2 PDE3B RPUSD3 USP19 CDH24 ARFGEF1 RIPOR3 POLD2 PAIP2 METTL23 KLHL17 PRDX6 PATZ1 WDR90 FASTKD1 BCL6 GLIS3 PNMA2 NDRG2 EDNRA GAK ACTR3B GLUL PEX11B ADAM32 ARNT2 MTFR2 SUSD6 MMP19 TTPA PSD F2RL1 PTPN1 ABAT SSPN RAD9A ABCD4 ACOT9 FLVCR1 FMNL3 PLAAT3 EFNA5 ABCC2 SNTB2 LRIG1 ARHGAP39 SH3BGRL2 KCNE4 CLIC1 MED17 MYO1F BOLA2B MYLIP KYAT3 EBF1 KHK SLC38A9 GPAM TNC MAP3K11 TUBGCP6 TGS1 CXCL3 NACAD CRB1 ENG PIK3R1 STRIP2 NT5DC3 TMC4 CDAN1 VGLL4 SAMHD1 ZKSCAN5 ENGASE WDR6 AMIGO1 FOXO4 PHYH COL1A1 NCAPD3 ENPP1 SLC27A4 LAMA2 DBF4B SUFU POLR3K ACACA TSPO LIPT2 CSRP2 ACTR10 IRAK2 POU6F1 RTL5 TUBD1 AQP4 SUPT5H SERPING1 PNRC2 TP53I3 PLCG1 ELOVL7 RECQL4 SEMA6A GTF2B FSTL3 KLB NFYA H3-3B SRSF10 PKN3 IGF1 ABHD6 PRAP1 TRPM2 PPP2R3C PPP6R2 SMTNL2 EFNA4 THSD1 CENPN CPT2 FBXO2 MRPL27 OSR2 PFKFB3 NFKBIA SPHK1 COL6A1 CXCL14 CMC2

Column: 40104_2022_820_MOESM2_ESM.xlsx-Sheet1-Gene_lncRNA_name
Caption: the subcellular localization of the lncRNAs. The primer information is listed in Additional file **2**  Additional file 2. Primers used in PCR and qRT-PCR
Genes (17): SREBF1 BCL2L1 TCEAL1 BAD BCL2 CDK2 PCNA CDK1 CEBPB CASP3 CASP6 PPARG FABP4 CCND2 ACTB CEBPA LPL

Column: 40104_2022_820_MOESM4_ESM.xlsx-Sheet1-Gene
Caption: beta (CEBPB), sterol regulatory element binding transcription factor 1 (SREBF1), fatty acid binding protein **4**  Additional file 4. Sequencing data validated by qRT-PCR
Genes (6): CEBPA PPARG CEBPB FABP4 SREBF1 LPL
